Gene lists read by software from the paper's tables and supplementary files (Rummagene). Names were converted to human gene symbols, whatever the organism studied; row order is not kept.

Genes (208): EFNA4, HPDL, MYO10, EPHA8, SLC13A4, NLRP6, CASQ1, TRPM8, TNC, LGR6, TMEM88, TMEM119, DNAH10, LRRC43, IQCN, CCDC136, SDC3, GREP1, CD72, MYO7A, ATP1A4, PCK2, HSPA8, APOE, SERPINF2, SLC7A7, RASD1, AKR1C3, LASP1NB, CXCL10, ZBBX, CYTH4, NCF2, MAJIN, H4C15, EPHA5, CTNNA3, SLC7A11, GABRE, NAT1, CR2, BCAN, CLIP2, LAIR1, DIRAS1, TMEM177, GMFG, ESRP1, P2RY6, CHRNA6, MCTP2, TUBB3, STEAP3, CEBPB, TMC8, CSTA, ASS1, KLHL6, NEURL2, HS3ST4, DUSP26, BAIAP3, CTH, BEST1, GZMM, WNT6, SLC12A7, DAPK2, CLEC7A, TRIB3, TRPM2, LTB, MMP7, KLHDC7B, DIRAS2, ACRBP, DIO3, KIAA1671, SCN4A, DHRS3, ATP1A2, NEURL3, SASH1, OAS2, CACNG6, UNC45B, CSF1R, OR2I1, AKR1B15, C1orf115, CXCL3, MRC2, OAS3, ABLIM3, MFAP4, CCPG1, MIOX, NPIPB6, XIRP1, AZU1, SYTL2, EPB41L3, RBMS3, PILRA, TRAF1, HBQ1, TMEM156, VIT, PRUNE2, H1-0, CTRB2, CRYBG1, FKBP4, PYGM, CFAP58, JCHAIN, SCN8A, COPZ2, PLCH2, LMOD1, AKAP3, ORM1, PLPP2, NCAM1, DMGDH, ACTN3, HLA-DMB, OBSL1, RHOD, CSF2RB, SLCO4A1, HES1, STRA6, KRTAP20-2, CD74, OLAH, COL1A2, LRRC49, ABCC9, CHRNB4, HAMP, MPIG6B, FMOD, EGR2, ATP13A4, SLC17A9, EPHB2, MARCHF11, MMP19, LILRB4, RASGRP2, NAALADL1, CADPS, ATCAY, PLEK, APOBEC3H, PLCL1, LRRN4CL, FOXP2, ORM2, EXOC3L4, CALCB, NTRK1, PLPPR3, MYEOV, DACH1, TNFAIP2, GDF15, GPSM3, FGF22, NLRP11, DHRS2, FOXJ1, INSL3, SH2D6, CCDC92, MMP9, CAMK2A, RADIL, INHBE, BBC3, MT2A, NOS1, CCNP, LOXL4, WNT5A, EBI3, NHS, FGF21, EFNA2, IL16, HLA-DQA2, RAB3A, KRTAP20-4, PLA2G4D, YPEL4, SLC15A3, CCR7, CRYBB1, CPNE5, KLRD1, RGS6, CAMK1G, KLHL30, MAGEA2B, SVOP, SMIM14, LRCOL1
Column: 41598_2024_58828_MOESM2_ESM.docx-0-Ensembl_gene_ID

Genes (209): DMGDH, NCAM1, PLCL1, KLHL6, ACTN3, HS3ST4, GDF15, DHRS2, LRCOL1, MT2A, NPIPB6, RBMS3, PCK2, FOXJ1, DSTNP4, YPEL4, UNC45B, LRRN4CL, SASH1, TRAF1, CCDC136, NAT1, GMFG, HSPA8, TUBB3, IL16, MAGEA2B, ACRBP, PLPPR3, TRPM8, COL1A2, AKAP3, BAIAP3, TRPM2, FGF22, EGR2, LILRB4, HLA-DQA2, ATP13A4, MIOX, XIRP1, RGS6, KLHDC7B, BCAN, ATCAY, BEST1, PILRA, JCHAIN, DAPK2, CEBPB, C1orf115, KLHL30, CCPG1, AZU1, LRRC43, PLCH2, MMP9, ABCC9, SVOP, RAB3A, OBSL1, DNAH10, MYO7A, P2RY6, EXOC3L4, GABRE, ASS1, SMIM14, LAIR1, EFNA2, TNFAIP2, H4C15, TMEM177, LGR6, KRTAP20-2, CPNE5, ORM1, CSF1R, ZBBX, CAMK2A, SERPINF2, MYEOV, INSL3, OLAH, DIO3, CTRB2, EPHA5, NTRK1, CCDC92, APOE, TMEM119, EPHA8, FGF21, NHS, SLCO4A1, CAMK1G, HAMP, GPSM3, ACTL10, CRYBG1, RASD1, TRIB3, PLPP2, CACNG6, OR2I1, LTB, SCN4A, H1-0, SLC17A9, KIAA1671, HES1, PLA2G4D, NAALADL1, LOXL4, NLRP11, INHBE, CFAP58, CR2, CD72, NLRP6, NEURL3, AKR1C3, NEURL2, SYTL2, CTNNA3, ATP1A4, RASGRP2, CLIP2, SLC12A7, CSF2RB, TMEM156, KLRD1, WNT6, ESRP1, STRA6, DACH1, MCTP2, CCR7, ORM2, RHOD, SLC7A11, DUSP26, DIRAS1, TNC, STEAP3, EPHB2, WNT5A, ATP1A2, CADPS, SLC7A7, BBC3, DIRAS2, EFNA4, DHRS3, CHRNA6, SH2D6, IQCN, RADIL, EBI3, CD74, CCNP, MMP7, PYGM, TMEM88, AKR1B15, TMC8, CRYBB1, OAS2, SDC3, CSTA, CYTH4, CXCL10, PLEK, MMP19, FKBP4, CXCL3, MYO10, OAS3, LRRC49, FMOD, COPZ2, CTH, FOXP2, NCF2, NOS1, MFAP4, CALCB, KRTAP20-4, HBQ1, APOBEC3H, PRUNE2, GREP1, HPDL, CLEC7A, MRC2, LASP1NB, SLC13A4, MPIG6B, CHRNB4, MAJIN, ABLIM3, VIT, EPB41L3, HLA-DMB, SLC15A3, GZMM, LMOD1, CASQ1, SCN8A
Column: 41598_2024_58828_MOESM2_ESM.docx-0-Gene_name

Paper: PMC11021562
